Paper: PMC4396557
Source: Rummagene, which extracts columns of genes from supplementary tables. Genes are given as human symbols even where the study used another organism, and not in the table's order.

Column: IJE2015-459818.pdf-4-Unnamed_0
Genes (5): ACE, AGTR1, ATP6AP2, CTSD, KLK1

Column: IJE2015-459818.pdf-7-Unnamed_0
Genes (7): BMP2, CXCL2, ESR1, NAMPT, NR3C1, PGR, PTGS2
